Paper: PMC12518728
Gene lists read by software from the paper's tables and supplementary files (Rummagene). Names were converted to human gene symbols, whatever the organism studied; row order is not kept.

Column: 262_2025_4191_MOESM1_ESM.pdf-0-MIR5684
Genes (27): KLRK1, CD247, XCL1, SH2D1B, FCRL6, XCL2, CD160, KLRB1, HOPX, PYHIN1, GZMH, FGFBP2, GNLY, CLIC3, SPON2, IL2RB, IFITM1, GZMB, GZMA, NKG7, S1PR5, LAIR2, CST7, TARP, PRF1, SAMD3, CTSW

Column: 262_2025_4191_MOESM1_ESM.pdf-1-PTPRCAP
Genes (30): ZAP70, SEPTIN1, SKAP1, JAK1, APOBEC3G, PLAC8, IL32, EGR1, ACAP1, PLAAT4, PRKCH, ARPC5L, LTB, TSTD1, TLE5, FCGR3A, CCL5, ETS1, RHOH, CMC1, CD3D, CD69, TBC1D10C, LCK, IL2RG, CYFIP2, ANXA6, PAXX, C12orf57, APMAP

Column: 262_2025_4191_MOESM1_ESM.pdf-2-Target
Genes (12): NCR3, IL2RB, CD7, IL2RG, CD14, IL21, IL15, KLRF1, KLRC1, KLRK1, CD34, NCAM1
